Gene lists read by software from the paper's tables and supplementary files (Rummagene). Names were converted to human gene symbols, whatever the organism studied; row order is not kept.

Genes (5): CDC6 ARID1B PTPA ATM PLK1
Column: 41392_2020_Article_358.nxml--SL_partners
Caption: Gene level SL corresponds with the original concept of SL mentioned above (Fig. **1**)  Representative synthetic lethal interactions among genes in preclinical studiesBRCA1/2ATMCDC64EBP1ARID1BPP2APLK1HDAC1/2

Paper: PMC7573576
